Paper: PMC11564020
Source: Rummagene, which extracts columns of genes from supplementary tables. Genes are given as human symbols even where the study used another organism, and not in the table's order.

Column: main.nxml-Table_2-RNAtarget
Genes (8): GAPDH IL10 IL4 IL6 MUC2 OCLN SLC20A1 TJP1
